Source: Rummagene, which extracts columns of genes from supplementary tables. Genes are given as human symbols even where the study used another organism, and not in the table's order.

Genes (9): HBB, HBD, HBG2, MMP26, OR51L1, OR51V1, OR52A1, OR52E2, OR52J3
Column: mmc2.xlsx-Table_S1-Unnamed_30
Caption: 12.0% and did not statistically differ among the five continental African samples (χ42=1.48, p=0.830; **Table S1**)  Spreadsheet S1. Tables S1 and S2

Genes (15): HBB, HBD, HBE1, OR51A2, OR51A7, OR51B4, OR51B5, OR51F1, OR51G1, OR51L1, OR51T1, OR51V1, OR52A1, OR52E2, OR52J3
Column: mmc2.xlsx-Table_S1-Unnamed_34
Caption: 12.0% and did not statistically differ among the five continental African samples (χ42=1.48, p=0.830; **Table S1**)  Spreadsheet S1. Tables S1 and S2

Genes (39): APBB1, C11orf42, CAVIN3, CCKBR, CNGA4, FHIP1B, HBB, HBD, HBE1, HBG1, HBG2, HPX, OR51B4, OR51B5, OR51C1, OR51E1, OR51E2, OR51I1, OR52B2, OR52B6, OR52D1, OR52E8, OR52H1, OR52K1, OR52N1, OR52N2, OR52N4, OR52N5, OR52P1, OR52W1, OR56B2, OR56B4, SMPD1, TRIM22, TRIM5, TRIM6, TRIM68, UBQLN3, UBQLNL
Column: mmc2.xlsx-Table_S2-Table_S2_Gene_expression_correlations_with_rs1039215; mmc2.xlsx-Table_S2-Unnamed_1
Caption: 12.0% and did not statistically differ among the five continental African samples (χ42=1.48, p=0.830; **Table S1**)  Spreadsheet S1. Tables S1 and S2

Paper: PMC5985360
